Paper: PMC11910145
Source: Rummagene, which extracts columns of genes from supplementary tables. Genes are given as human symbols even where the study used another organism, and not in the table's order.

Column: MCO2-6-e70114-s002.xlsx-Table_S3-Unnamed_2
Genes (10): SST, APBB1IP, ASCL1, AQP4, SNAP25, C1QL1, PROX1, FLT1, OLFM1, MOG

Column: MCO2-6-e70114-s002.xlsx-Table_S3-Unnamed_3
Genes (5): VCAN, RBFOX1, CALB2, PLP1, GFAP

Column: MCO2-6-e70114-s002.xlsx-Table_S3-Unnamed_4
Genes (5): SLC6A1, PTGDS, SYT1, ST18, SLC1A2

Column: MCO2-6-e70114-s002.xlsx-Table_S4-Table_S4_Gene_sets_used_in_this_study
Genes (29): TRH, APP, SIGMAR1, KL, APOD, PSEN1, MICU1, PRKN, HMOX1, CAMKMT, HTR1A, IL1B, POR, HTR7, ACHE, SYP, GRIA1, NF1, PDE1B, SLC17A6, IL1RN, VEGFA, MAPT, TH, SLC17A7, MECP2, TLR4, BCL2, PNOC

Column: MCO2-6-e70114-s002.xlsx-Table_S4-Unnamed_1
Genes (44): KL, PSEN1, MIF, INS, GRPR, AKAP5, COMT, GIT1, LNPEP, GABRA5, BCL2, NQO2, SLC17A7, STAT3, CHD1, MAGI2, IGF2, CALY, PNOC, HTR6, TRPV4, CHRM1, MAPT, REL, AVP, CHRNA7, HTR7, SLC6A3, SPHK2, APP, SLC17A6, PRKN, VEGFA, NPY, DRD2, ACHE, SIGMAR1, HLA-DPB1, SLC6A4, HRH3, MDK, HTR1A, IL1B, SYP

Column: MCO2-6-e70114-s002.xlsx-Table_S4-Unnamed_2
Genes (91): PLAU, PCDH11X, ACHE, NCSTN, NECTIN2, CLU, TOMM40, VEGFA, PPARG, IDE, IGF2R, WWOX, DPYSL2, CYP46A1, A2M, CHRNA7, TREM2, BCHE, IL1B, TPI1, IQCK, PLCG2, ESR1, IGF1, BAX, CD2AP, HFE, ADAM10, ARC, SOD2, NPY, HMOX1, CHRNB2, VSNL1, BIN1, EPHA1, CASS4, TPP1, MAPT, GSK3B, F2, EIF2S1, SORL1, CST3, IGF1R, HLA-DRB5, TF, CASP3, SLC2A4, GAPDHS, SLC30A6, BCL2, CR1, NOS3, ADAMTS1, ATP5F1A, ENO1, CRH, APP, APOC1, MTHFR, PYY, DHCR24, ABI3, BACE1, IGF2, TFAM, AMFR, CALM1, SLC30A4, MS4A4A, INPP5D, PSEN1, TNF, ABCA7, MPO, INSR, BDNF, CYP2D6, RELN, PICALM, LEP, PRNP, APOE, PGRMC1, MAOB, PSEN2, INS, UNC5C, CD33, ACE

Column: MCO2-6-e70114-s002.xlsx-Table_S4-Unnamed_3
Genes (17): TREM2, SLC9A8, CSF1R, NOTCH3, COL4A1, DNMT1, MAPT, SLC6A3, CP, PSEN2, FUS, APP, HTRA1, GRN, PRNP, TYROBP, CST3

Column: MCO2-6-e70114-s002.xlsx-Table_S4-Unnamed_4
Genes (7): MAPT, PSEN1, TARDBP, TREM2, CHMP2B, C9orf72, GRN

Column: MCO2-6-e70114-s002.xlsx-Table_S9-Table_S9_The_primer_sequences_of_target_genes_used_in_this_study
Genes (6): ST6GALNAC5, GRIK1, GRIN2A, DLGAP1, GAPDH, GRM5
